Gene lists read by software from the paper's tables and supplementary files (Rummagene). Names were converted to human gene symbols, whatever the organism studied; row order is not kept.

Genes (18): BAZ1A, UTRN, AURKA, PRDM5, ITFG2, FBXL13, ICA1, LARP4, ZNF292, PITPNB, CSPP1, KANSL1L, ASAP1, SETD2, SGCE, GPBP1, BRAF, PICALM
Column: Supplementary_Data.pdf-0-Unnamed_3

Paper: PMC10831818
